Paper: PMC8316546
Source: Rummagene, which extracts columns of genes from supplementary tables. Genes are given as human symbols even where the study used another organism, and not in the table's order.

Column: 41598_2021_94624_MOESM1_ESM.docx-1-Gene
Caption: Seventy-nine patients admitted to the Emergency Department with severe COVID-**1**  Supplementary Information
Genes (8): B2M, IL18, NLRP3, TLR3, TLR4, TLR7, TLR8, TLR9
